Paper: PMC6315576
Gene lists read by software from the paper's tables and supplementary files (Rummagene). Names were converted to human gene symbols, whatever the organism studied; row order is not kept.

Column: cells-07-00255.nxml--Passage_Number
Caption: and tumorigenicity [6]. The most common genomic abnormalities in cultured human are summarized in **Table 1**  Genomic abnormalities in cultured human SCs and affected genes related to pluripotency, cell cycle, growth and apoptosis14GDF3PTP4A3NDRG1FAM58AID1BCL2L1PDRG1TPX2KIF3B71 vs 62
Genes (9): CCNQ, PDRG1, PTP4A3, KIF3B, BCL2L1, GDF3, NDRG1, TPX2, ID1
